Paper: PMC5035993 (part 1 of 2)
Gene lists read by software from the paper's tables and supplementary files (Rummagene). Names were converted to human gene symbols, whatever the organism studied; row order is not kept.

Column: srep34081-s5.xls-Clin_PNI_vs_cSCC_Upstream-Clinical_PNI_vs_cSCCHN_t-test_MTC_Upstream_Regulators
Caption: Supplementary Table S5
Genes (551): BIRC5, TCF4, VSX2, NPC1, AGT, PRKAR1A, MKNK1, MCAM, SAMSN1, GNA15, SELPLG, HRAS, ITGB3, TBX2, SLC2A4, HOXA10, F7, KLF5, PIN1, MRTFB, RARB, OSMR, PRLR, ENG, PIAS4, IKBKB, MAP2K4, NRF1, CDKN2A, NKX3-1, SELP, INSIG2, STAT5A, ATF4, MYD88, NFE2L2, WWC1, SREBF2, IL4, ONECUT1, CD9, C5, RAB7A, GLIS1, NTRK1, DIABLO, MAP1S, ZMIZ1, TGFB3, GLI3, IGF1, SMARCA4, GJB1, SEMA7A, ACVRL1, ACTL6A, SNAI2, NELFB, LMNA, JUP, MMP1, MMP2, NKX2-3, HSD17B4, EIF2AK4, MAPK1, HTT, PLCB1, TGFB1I1, NF1, FGF1, VEGFA, GNA12, ILK, SPIB, GRM5, RAC2, MED13, PDX1, ADAM17, SHH, ACOX1, FYN, RETNLB, CDH11, TFAP2A, ETS2, STUB1, CASP1, XBP1, ELF4, SGCD, GFI1, EFNB1, MDM2, NRG1, PPARGC1B, NCOR1, PTGS1, NR1I3, TP53BP2, BTRC, BCL2, EPHB6, TRADD, VIPR1, NME1, ATM, TNC, TNFRSF13B, NR2C2, GAB2, BRD4, CXCL12, MARK2, GLIS2, SKP2, IFNE, SPDEF, PROK2, AHR, ITGA3, ELK1, SOX2, GRHL2, PAX1, EGR2, CHI3L1, CD24, TMBIM6, CTSS, CD28, JUN, SP4, ITGB1, ITGA2, CD40LG, CSF1R, STAT5B, FLT3LG, TCOF1, BRD2, RUVBL1, NOX4, DCAF1, ALKBH5, KRAS, FLI1, NOTCH1, ELOVL5, CTNNB1, TP73, PTGS2, ARHGAP21, HGF, INHBB, GNE, ITGA6, FANCC, TBPL1, SCD, PTK2, CYP27B1, TWIST1, NEU3, NRAS, NFATC2, KCNE3, CCK, PRKAG3, TGFB1, TLR9, GDF9, SQSTM1, BTG2, USP2, IL24, MTBP, NDRG1, PLK4, SCAP, GAL, REL, CHRM3, EIF4G1, RICTOR, E2F1, CYBA, SOX4, CACNA1C, INHBA, IKBKG, CHD4, PRAME, IL5, INSIG1, SRF, CYP51A1, SMAD4, CXCR4, ATP7B, PTCH1, AIFM1, NFKB1, MTOR, TG, PPP3CA, BCL6, ERG, FOXK2, DGAT2, RAC1, TSC2, HDAC3, F2, GRB2, INHA, CSF2, CR1L, PLK2, OSM, POR, CAV1, TGM2, IGF1R, MC1R, CD36, ZAP70, ALDH1A2, TGFB2, RB1CC1, SMAD5, PEX5L, EDN1, CEBPA, FGF2, OGA, GJA1, SOX7, MAP2K2, F2R, SOD1, SOX18, PRKG1, NR3C1, IL13, CASP8, NFKB2, PGR, LIPE, IL3, FOXF1, TICAM1, INSR, SMAD2, NR3C2, RPS6KA5, DOCK8, BHLHE40, GPER1, DROSHA, TMSB4X, WT1, TWIST2, IL17A, AZGP1, PHB2, ZYX, MET, BRCA1, PRKCA, CD22, TFF3, IL1A, PDGFC, CCNK, HR, CEBPD, SLC29A1, TAF4, IL7R, CD2, POU5F1, OSCAR, CXCL13, SH3KBP1, INS, ATF2, LIPG, ANXA7, CCN5, CYP27A1, PRKCE, TNF, KIT, ERBB2, ESRRA, TRAF2, ELL, PTHLH, IPMK, SYVN1, BMPR2, JAK1, CD40, FOXO4, TNFRSF9, CYP19A1, EGF, TOPBP1, APP, LYL1, CSNK2A1, MAPK14, HSP90AA1, MYC, MAP4K4, LGALS3, FN1, NANOG, KDM2B, ERBIN, TYROBP, IHH, WLS, TNFSF11, TNFRSF8, E2F6, MFN2, WRN, CCN1, BCL2L11, CCN2, CHRNA7, IL7, MAPK7, TLR3, ESR2, HDAC6, SOX11, SP1, ATF5, OSGIN1, EIF2AK2, STAT3, SIRT2, CD44, STAU1, TNFSF10, DMTF1, IL18, BACH1, CDK12, PEBP1, CHRNA3, FMR1, TET2, XIAP, SMAD7, TP63, LIMS2, RB1, KITLG, BAG3, APOE, GATA6, FOXP3, MRTFA, MAP3K1, FOSL1, RBM5, EMP2, VTN, NUBPL, NUPR1, HOXA9, ATF3, CEBPB, ABL1, SFRP1, CD38, ITGAM, MYCN, PSEN1, WNT2, IL1B, H1-2, FOXL2, COP1, NR2F1, AICDA, A2M, TLR4, EIF4E, CSE1L, NRG2, MAX, FAS, FH, RAD9A, PTPRJ, IL17C, GAS6, PPARG, CD46, MYBL2, TNKS, CCL5, H1-6, SLCO1C1, HSF1, UCN2, CDC42, ICAM1, ANGPT2, OBSCN, IGL, RAF1, SSRP1, GLI2, FGF21, ARHGDIG, GRN, ROCK2, CTDNEP1, KRT14, IL10RB, CFTR, PAWR, SOCS1, TXNIP, IL2, E2F4, DPP4, MYOCD, IKZF1, EBI3, TP53, RUNX1, PRDM1, ALDH2, CA4, RSF1, MAPK13, GH1, RELA, PRKAA2, PLAG1, PTEN, CDKN1A, AREG, TGFBR2, HBEGF, EHF, PPP5C, PML, IL2RA, IL15, EIF2AK3, TSLP, DGCR8, FOXO3, KLF11, DACH1, FLT1, IL6, SREBF1, PTH, HNF4A, SUPT16H, ANKRD17, USP7, SMURF2, AKT1, PTP4A3, TFEB, FGF19, ZNF451, PDGFRA, TACC3, PAX3, AMH, BRMS1, IFNG, CIP2A, HIF1A, SASH1, SIRT6, DNMT3B, EGFR, PPRC1, FRMD6, CSF1, TINCR, MS4A1, PPARGC1A, SLC16A2, NFYB, COL18A1, PKD1, EPHB1, JAK3, RLIM, HOXD3, IL2RB, XDH, IL2RG, CLOCK, MYOD1, NREP, H2AX, CLEC11A, MITF, MB, GNRH1, TREM1, FOLR1, SMARCB1, SMAD3, HNRNPA2B1, LOX, NUMBL, MAPT, CYB5R4, CRKL, PRKCB, WNT3A, MLX, TRPV4, CUL4B, HDAC4, CUL4A, BCL2L1, ANXA2, VHL, HRG, SET, FBN1, PPARA, CLDN7, CACNA1A, OGT, FOS, SPI1, NEUROG1, RIPK2, IGFBP5, ELAVL1, LIMS1, WNT3, ZBTB17

Column: srep34081-s5.xls-Inc_PNI_vs_cSCC_Upstream-Incidental_PNI_vs_cSCCHN_t-test_MTC_Upstream_Regulators
Caption: Supplementary Table S5
Genes (131): HDAC1, SLC29A1, PAK1, SNAI1, EPB41, MYC, PML, RBL1, HSP90AA1, TOB1, SHH, TBX2, ARNT, CLEC11A, CASR, SCD, CDKN2A, OGA, USP6, CCN2, FMR1, LTBP4, TGFBR1, EOMES, HNF1A, XBP1, PTEN, CD38, RREB1, FOXC1, RAC1, MAPT, ZAP70, PDK4, ACTB, ACACA, ESR2, SYVN1, TFEB, SPP1, MAP4K4, EGFR, KLF5, KRAS, AK1, EPHB6, RBL2, NFYA, TGM2, NANOG, CEBPD, EIF4E, ZNF350, TSG101, BMPR2, ACLY, NFE2L2, MYCN, CREB1, SET, TP73, SMAD7, EGF, TGFB1, TGFA, PLCL2, PAX7, ITGB3, IL2, FLT1, ITGA1, GH1, BRD2, ITGA5, HGF, TP53, NRF1, FGF1, BBC3, APP, CACNA1C, PTHLH, ANXA2, MYBL2, ADD2, VHL, HNF4A, RB1, PLCB1, SOX4, FN1, NKX2-3, AR, LAMA1, HDAC2, SRC, ALKBH5, SNAI2, APOB, RICTOR, PSEN2, UPF1, FOXP3, NR3C1, LAMA2, RAC2, EIF4G1, FOXM1, KLF4, MEF2C, GRM1, E2F4, PARM1, S100A10, SMARCB1, IRF1, BRD7, TCOF1, ZNF143, ACVR2A, CUL4B, FGFR1, IRF3, NCOA1, PLA2G6, PSEN1, USP7, CD24, PAX3, IKZF1, HSF1

Column: srep34081-s5.xls-Clin_PNI_vs_Inc_PNI_Upstream-Clinical_PNI_vs_Incidental_PNI_t-test_MTC_Upstream_Regulators
Caption: Supplementary Table S5
Genes (536): GDF2, LPIN1, FASN, FAS, SPON2, ACOX1, LPXN, SPI1, SLC25A10, S1PR1, ARID5A, AHR, DHCR24, APOC2, OSM, LGALS3BP, GATA3, POU2F3, POMC, RUNX1, IGFBP2, KLF13, NFIX, NRIP1, FAM3B, BMP4, CCL20, SMAD2, CRY1, KLF2, HPS1, NFKBIB, THRB, MRTFA, VEGFA, WNT3A, BIRC5, RETN, TFE3, SRC, ID1, BST2, COL4A3, FN1, F3, HSPA9, FGA, CIP2A, ABLIM1, SLC27A1, CTNNB1, NUPR1, NOTCH3, GPX1, SMYD5, THOC5, NFIA, CTSB, PRKCH, TG, SMARCA4, CHRNA7, SEMA7A, HNF1A, RBL2, SMAD1, PTGS2, JAG1, MLXIP, REL, NELFB, BGN, NODAL, F2R, DHX15, GSTP1, THBS1, GNAT3, NOTCH2, ZNF429, CASP10, MYC, RAP1B, IL6, VHL, NPR1, ZNF91, FOXO1, SOX21, CXCR4, C1QTNF12, MBTPS1, FLI1, FAU, IRF2BP2, WNT10B, NKX3-2, PTPN22, EMP2, SHOX2, BCL2L14, JUND, PLAG1, AMELX, TET2, GRB2, PDX1, EFEMP2, PPP3CA, ROR2, IL33, PTPRJ, IRAK2, YAP1, HLA-C, TAS1R3, MAML3, GNG2, FOXO4, CRH, PRKACA, CD7, PPP1CA, TNF, FERMT2, PLAU, ZC3H12A, TWIST2, HOXD4, HMGB2, PLAT, F2, WNT5A, TLR2, ACTG1, PPIP5K1, LAIR1, PTEN, LEPROT, PIK3C2B, OLR1, ARFGEF2, IL4, RLIM, PRDM1, IL17C, HR, MTPN, PTH, GREM1, CREBBP, TREM1, TAF4, APOE, EHF, ITGAE, IL7, CCR1, RXRA, CCL3, RGS1, ADIPOQ, CREM, ZNF708, PHF8, CD300E, CDKN1A, HNRNPA0, C1QL4, STAMBP, CLEC4D, SMAD3, FOXP3, CLDN6, DOK2, CYP26B1, ADRA2A, CCR2, GLI2, KLF5, MYCN, PRKAA1, HGF, SGPP1, GATA4, KRT14, TYROBP, SP3, PRDX4, ACER1, LILRA3, IL1A, NOG, PTPN12, DHCR7, ITGA1, APBA3, SCAP, CXCL3, NOD1, ITGB2, NFIL3, AHSG, ABRA, ZNF254, AZU1, CFH, NYX, LGMN, ZNF431, MST1R, GNLY, TFAP2A, ZFP36L1, EDN1, SELENOS, CALCRL, HNF4A, PDE4A, RAC1, PRMT2, WNT3, CTSC, GABBR1, PGR, PGF, NCOA3, ZNF665, ABLIM2, SHH, IHH, VTN, PTGS1, IGF2, BMPR1B, RYK, CASR, SIGLEC1, AMOT, MYO6, STK11, SLC27A4, TLR1, PRKCA, SFRP5, TNIP1, WNT7A, CTSS, LEF1, CKAP4, PIK3CA, LOXL2, IRF8, TRIB3, CTSK, SIN3B, NECTIN1, CIDEA, NCAM1, HOXB8, TRPV6, IL19, SIN3A, MADD, CLOCK, ITGB7, ZNF85, CSHL1, NRF1, BMP7, ALOX15, TGFB1, MTUS1, PSEN1, ANXA6, ELK1, ROCK2, GMFG, LAX1, TGFB3, CD164, YARS1, NSD1, NLRC3, TERT, PTPN11, ZNF528, PLCL2, ERBB2, POU5F1, NFKBIA, PRKAA2, STAB1, MITF, MAP3K1, NFE2L2, ABLIM3, ADNP, LILRA4, NFKBIL1, FOSL1, ZNF100, GDF15, UCP1, KLF4, VCL, ARHGEF2, RUNX2, MRTFB, SOX2, MAP3K5, SAV1, INPP5D, FGG, WNT6, GJC1, LHX1, HDAC6, IRAK4, PPP1CC, IL22, MNT, ARID5B, NR1I2, RAN, CSF1, CA9, SPHK1, PPARG, TRIB1, MEF2C, STAG2, FZD8, SCGB1A1, RORA, RB1, CR1L, SBDS, LEPROTL1, GPS1, BMP6, TRIM16, TYRO3, DICER1, XDH, DSG1, GNAI2, ITK, RHBDF2, HOXA7, CD9, H3C6, HAVCR2, EBF2, LIPE, IFNG, FOXO3, IL1B, SOCS6, CSF3, PLA2G6, NFKBIZ, IGF1, CD36, PTHLH, IDH2, TPM1, COL9A1, COL18A1, BCKDHA, HOXD3, EGFR, ITGA3, MATK, PUS1, STAP2, GFI1, MAPK14, TAF4B, KAT2B, NPPB, ENG, ACVRL1, IRS2, SOD2, MLXIPL, NFAM1, EIF2AK1, RHOA, CCL5, SMARCA2, INSIG1, NFIB, TMPRSS4, SMAD4, EPAS1, MLX, FOXA2, SMAD5, NR4A2, ZNF43, SELP, MYOC, GNA11, EGLN1, CREB1, ACKR3, GLIS1, RORC, GDF5, ITGB3, HRAS, NR3C2, FGF2, CD300LD, PPRC1, MAP2K1, CASP3, CCL17, FOXC1, TMEM119, FOS, CACTIN, RASSF8, NR1H4, SRF, CLDN7, MARCKS, SOX9, RET, CD8B, CEACAM3, PLPP3, RASGRF2, SGK1, CD34, NR3C1, TP63, RAF1, GIPR, CALR, KLF6, TLR6, EP300, ICOS, CXCL16, INHA, LGALS9, CBFB, PRMT5, SUV39H1, EOMES, GATA6, CCN2, NREP, MAPK13, GNA15, DLL4, CCN5, APOB, PPP1R15A, SFTPA1, FADD, GALNT6, CEBPA, HIF1A, ZG16B, REN, ZFP64, IGF2R, TCF4, PRKAB2, ZNF536, CDK8, KLK5, OTX2, APBB1, RAB10, FOXC2, PPARA, SLC2A1, SELL, ACE2, TINCR, STK3, HOPX, MC3R, COL2A1, INSR, MST1, SMURF2, PRMT1, TOLLIP, ZAP70, NOTCH1, PAX1, MED17, TGFBR2, GRHL2, STAU1, IL13, PRKG1, OSTF1, DUSP1, MGP, ESR2, AGO3, SLC40A1, AGO1, MAML2, AGO4, C1QA, BMP2, RNF8, THRA, NR1I3, APP, WWTR1, CA4, SOX7, TAS1R2, FNDC3B, TGFB2, RBL1, ADAM17, SP1, SREBF1, CGA, TLR4, LGALS3, LGALS9B, POPDC2, NDST2, CD44, MMP1, GDF3

Column: srep34081-s4.xls-InPNI_v_cSCCHN_TTest_MTC-Symbol
Caption: Supplementary Table S4
Genes (1987): TPST2, CKS1B, SLC16A1, SEMA6B, NUP155, ADISSP, RPUSD4, REXO1, GFUS, SIL1, BOC, MCM3, KIFC1, THOC6, FLNB, GGA1, RNF34, SAAL1, NUP188, FAM53A, PLEKHG1, USP21, TXNDC11, ATP6V0B, ACAP2, MRPL36, PRKCSH, TWF2, ZER1, CREB1, SLC8A3, UPF1, SCD, ARCN1, GFOD1, ADAM12, TAF1B, RNF115, ARL6IP5, MVK, PLLP, SMAD5, SNX14, PHIP, MGARP, SDC1, HEATR1, ZCCHC10, UBE2E1, PPIH, PRKACB, ATG5, GOLGA8A, DNMT1, SRRM2, IFT57, ROPN1L, PKN2, ZBTB12, TRMT6, CDC42EP5, PTPRU, MCM2, RRM2B, PRKCB, RIF1, GABBR1, BTBD2, TOR3A, CHAMP1, BUB3, SLC43A3, FXYD5, RIMBP2, TLR1, MAP3K11, PSMB4, PSMD2, ZNF486, SPCS3, ZNF260, NDUFB3, ITPKB, EIF3B, C8orf76, EIF1AX, STXBP2, DRG2, PAGR1, RUFY3, SFT2D2, LAMC2, CHIC2, AKR1A1, ANO7, KCTD6, CRAMP1, ARMCX6, ZNF141, VAMP3, PTDSS1, DLG1, SUMF2, TOM1L2, RO60, INSL5, AP1S3, EIF4A1, PHF11, MRPL18, KIAA0319L, OSTM1, EFNA5, PABPC4, MTX2, FADD, ESRRA, DNAH6, ARL4C, RBM48, DNAJC7, MTDH, CX3CR1, STAU1, ZNF491, EIF5A, ZBTB1, PHF2, FKBP1A, EAF2, CYC1, NUDT5, RGS12, PRH1, IFNGR1, LAPTM4A, ZNF223, ACAP3, STK36, TMEM11, THAP12, ACTR1A, SLC68A1, DFFB, SLC35B1, PDGFB, SLC22A23, ATXN3, ATAD5, PRAMEF7, POGK, CANT1, ABTB1, COX8A, BAG1, MAPK7, SYTL4, TIAL1, CPEB3, VPS37A, ZNF677, KLHL27, BBLN, SUGP2, TKT, BSCL2, EDIL3, DPP7, LFNG, UBR3, GPER1, LAMB3, RSRC2, CRYBG2, HIP1R, ZBTB42, UPF2, HSD11B1L, KDM5C, VIRMA, GOSR2, ANKRD39, ZNF341, RBPMS, PHYH, PRMT2, LAGE3, TUFT1, S1PR1, TAS1R1, CSE1L, HCRT, MDM4, SLC2A10, WDR12, LCOR, DUSP19, RAB34, PSME3, SLC22A3, VPS13B, JTB, SEC24A, CZIB, TFB1M, DENND2A, CNOT12, WDR46, NIPA2, ZFC3H1, DENND2C, ZNF512B, BTG1, CLEC1A, ZNF275, BAG3, TMEM219, RAP1B, FAM53B, CDC42, PDRG1, MYH9, TAOK1, KLHL29, LANCL1, VPS37B, EXO5, ZNF26, PRRX2, HNRNPM, CADM4, SRY, CD82, GYG2, TSSK3, NDUFAB1, KCNG1, HNF4G, TMEM14C, EEF1D, GNL3L, NECTIN1, TAF1C, CRYL1, KCNH4, PHOSPHO2, HENMT1, DIRAS1, PRKCZ, TIMM9, TRAF5, MVB12A, AOAH, BORCS6, TMEM258, NDC1, C21orf58, MKKS, ZNF428, DNAJB12, ZNHIT6, FHIP1B, TERF1, TRAPPC5, ATG101, REXO2, CIDEC, RUFY2, XPO1, NLRP13, PURB, ZNF160, TNFSF11, USP28, ABCB9, RBM25, SUPT16H, B3GLCT, EEF1E1, PCDHGC3, BRWD1, DEPP1, TRAF3IP2, DHX15, CTDP1, PRRG4, MED16, HDAC11, DNMBP, RIMOC1, NAAA, H1-10, MRPL35, EPN2, RICTOR, ZNF713, NCMAP, MOCS1, ERLIN1, TMEM230, GLCE, RAB8A, MOB3B, RHOD, IER5L, RXRG, ZNF326, ASPSCR1, GAB2, ARL2BP, CAPN5, PEX26, TRMT9B, RFC4, ZYX, ZNF627, TRIM13, RNASE6, HNRNPH3, ZNF460, MPV17, ANKRD36, LYAR, CLBA1, STOM, CPB1, SHKBP1, NAGLU, TRIB3, TMEM267, GFRA3, FAM222B, FICD, MAP3K3, IFNGR2, RHOJ, ZYG11B, SLC35E4, CORO1B, ZNF574, CEP350, C14orf39, OLFM4, PSMA1, NECAP2, EDRF1, MEST, ZNF544, H2AZ1, TMSB15A, PDLIM4, RTL6, GABPB2, LARP4B, CSRNP1, AFF1, MTERF1, ANKRD30B, COX6A1, TXN, KXD1, HACL2, MRM2, TMEM175, PBX2, HNRNPAB, SNRNP40, FNDC3B, SLC44A2, CLDND1, HCFC1R1, ZNF436, ZNF638, DDX56, SERTAD3, NAIF1, GPRC5B, CHD1L, TPBG, PACS1, HAT1, TRIM17, ATP5F1A, SERTAD1, ANAPC1, SLC38A1, CAP1, PSMG1, TPGS1, MRPL53, PLPP1, TSEN54, EPM2A, ELAPOR2, KLC2, OLFM2, TXNRD2, AKR1B10, GTF2IRD2B, ASB3, GAS6, AQR, SOCS1, APOE, PRKAR2B, MED10, NDUFA5, DIXDC1, ZFHX3, P2RX6, CHPF2, RAI2, FCSK, RAB32, FARSB, MAF, EZH1, FANCL, F2RL2, SCARF1, SFXN3, DMPK, DGCR8, RNF26, SNRNP25, CNOT2, DAZAP2, NAA40, GIGYF1, GYG1, SGMS1, ATP8A1, CD151, ACAD10, TPRA1, HEXB, HMMR, NHP2, DCP1B, RPS27L, ZNF875, CPVL, CYFIP1, SCYL3, RWDD1, GOLGA4, RNF181, BSG, DPM3, OR4C13, DSE, AUTS2, MTMR14, LDHA, NOL7, AGO4, PDZD2, ADA, BANF1, UEVLD, USP8, CYBC1, SORBS1, GRAMD4, SLC28A3, RAB23, ZNF33A, BPTF, DNAJB14, ARHGEF19, TCERG1, EDF1, SLCO4C1, TAB2, EVA1B, SAA4, TMEM260, LYPLA2, MLF2, RHOG, MTF2, SLC44A4, KBTBD6, ANKZF1, TNPO3, SCML1, ATG9A, FBXW4, SMAGP, ID1, CDC37L1, SUMO3, C1QTNF5, ATAT1, ACTMAP, RFNG, RNH1, ZNF503, MMP9, ALDOA, OR2B3, AIMP2, MRPS18C, ZNF267, SHISA5, ANKFY1, FUT8, FAAP20, SF3B5, NUMA1, RAB4B, PLN, NOVA1, MORF4L1, RPL7L1, GYS1, ZNF418, CEP250, TMEM167A, HNRNPF, STX6, TSLIG2, GON4L, NELFCD, OR1L4, CCAR2, SKIC3, TRIP11, RAD21, COP1, C5orf24, AP3D1, CCT7, FAM13A, BUD23, CIMAP3, ITGA9, ANXA2, UNC50, CSK, RFX7, MAP4K5, MRPS12, SH3KBP1, MIB2, RNASEK, SRGAP1, BMS1, RAB5IF, AP2M1, CERCAM, LAPTM5, ARHGEF12, P2RY11, WDR37, NME1, RAD51C, ODAD3, NAA25, BBS7, TBC1D15, PLAU, NDUFA2, EXTL3, OLA1, TMEM60, UBA1, ECD, ILRUN, BRD7, NRP2, RECK, REV1, NCOR2, CCNY, ZNF521, BBS5, BACC1, NSUN6, RPL38, PDCD10, CEP104, VHL, NTN4, GNAI2, EPS8L1, IQCN, ERCC3, SMG6, RBM4B, OGDH, RNPS1, YME1L1, SERPINH1, GYPC, ARVCF, CLDN3, ELOC, CLNS1A, ANTXR1, HID1, NT5DC2, GLUD1, CISD1, RAB21, MEI1, COMMD7, PIGH, PNPLA6, CUEDC1, ARHGAP17, LAMTOR2, CPSF6, MINDY1, PODNL1, TMOD3, GPN1, ABHD13, LRRC1, ZNF624, TMEM150A, PGF, HYOU1, AKR1B15, FAM89B, ATP13A1, FLVCR2, NCOA3, RARS2, MMP16, RFWD3, ANKRD52, GRIN1, FASTKD4, RAD17, ISG20L2, SLC36A1, ZFP90, SYF2, GTF2H1, NUP37, AFAP1L2, MGAT1, NUBPL, CHN1, SLF1, EID2B, RPS2, HOMER3, DCTN1, NPLOC4, TCF12, KDM5B, RNASEH1, RIN2, BNC1, TGIF2, DESI1, EIF2AK1, PSMB3, SON, TMEM170A, STRN, RNF121, SPATA2L, ANAPC11, MYO1C, ZNF823, DNASE1, ATRN, SMARCD3, XRCC6, AGAP9, PDK2, WDR24, UFSP1, VPS4B, SLC10A3, DOCK3, CTR9, IL5RA, CEP72, UQCRFS1, MOB1B, B3GAT3, CD24, BBC3, ARL6IP4, MED28, STX3, TMEM255B, MICALL2, MGST2, GIGYF2, TTC32, C3, OGT, INTS15, KIFAP3, B4GALT6, ARF5, TXLNA, H3-3A, PAICS, MTO1, TMEM147, ZNF85, KDELR2, SAFB, RPL21, NADSYN1, PHF6, MAPK4, TGFBR2, SLITRK2, YRDC, AATF, SNTB2, NDRG2, DGKE, OCLN, SRA1, SRSF2, GCC2, GTF2F1, LAIR1, TSGA10, FILIP1L, ATP2C1, SLC35A4, CLCNKA, NIN, PGM2, S100A16, CAMLG, PTP4A2, ZNF354A, AGTPBP1, STIP1, TSG101, CDK10, HSPA8, HMGB1, PIP4K2B, RPS3, RRP12, AK2, OAZ2, CNPY2, NCOA5, WASHC3, KCNT2, GLRX2, MTHFD2L, ADORA1, KCNMB2, SPPL2B, NUP93, ARPC1A, CUL1, RPL34, NGRN, EIF5, TMED2, COA1, ZNF772, SEH1L, LAMTOR1, ZNF808, RTRAF, ILF2, RANGRF, SDHC, STAP2, CFLAR, DENR, PRPF4, MRPS23, GNG11, NUDT16L1, CALML4, PRDX5, ZNHIT3, PIGY, GGT5, UXT, BMP4, TPM3, S100PBP, MCM5, RAP2C, GNAI1, FZD1, PLA2G4E, MRPL14, STAG3, RTF1, CHSY1, TMEM127, NCSTN, HSPBAP1, DELE1, UBE2Z, ZDHHC18, RILPL1, FHL2, RARS1, C18orf32, ANGPTL4, COMMD3, GPC1, MACF1, PGAP1, PDIA4, ITGB1BP2, THUMPD2, SERF2, EXOC1, GOPC, AFAP1, LRRN4CL, RAD51, AASS, CTNNBL1, UQCC4, ATRAID, ABCF1, OOEP, CEP70, QRICH1, PRDX1, MFAP1, CCDC93, LEO1, SLC35H1, SEC11C, MYO1G, TCEAL7, EML5, SSR3, LYSMD2, ATF4, CDC5L, MAX, TMEM87B, UQCC2, SASH3, GRHL1, IGFALS, DST, MAP3K4, ELOB, STAC3, MCTS1, CAPN7, UBA5, MAPK14, CLTA, HBS1L, TRIR, CYRIB, ZMYM1, HK1, NCAPH2, ITCH, REPS2, NLK, GALK1, FANCM, FITM1, BCL9, DAB2, PLAAT2, TAS2R40, MYL6, PRPF39, AKIRIN2, S100A2, AKAP12, MBTD1, CNBP, NUDT22, ARHGEF5, LAMTOR5, MRPS30, ASIC1, THAP11, DDX24, RNF138, CSNK2B, HSBP1, URB2, PTPRD, G3BP2, WTAP, TPR, CDR2, ATP5MG, SEC24C, PRR15, SMARCC1, SLC26A11, HELZ, POU6F1, RPLP0, AFTPH, ACADVL, PNISR, WDFY2, CLDN14, ARHGAP33, SHMT1, RECQL4, EFNB1, C1orf35, KLF4, PARP2, ZNF195, PNKD, ZFP37, CAPN15, ZSWIM1, U2AF1, INTS10, GMNN, RARA, DHTKD1, TRIM73, DDX23, TBC1D7, SRSF9, JARID2, RPL22, BCAP31, SATB1, SLC39A3, NCK1, DCAF7, APEH, DUSP22, RNF166, P4HTM, RPS15, NME2, TMSB10, DGUOK, DNAJC17, PSMA4, ZNF74, GAPDH, THOP1, PCYOX1, WDTC1, ZNF607, MRPS24, GLIS3, TRPS1, SNRPB, RBM10, PON2, HHEX, ZNF175, NONO, BAIAP2L1, COPRS, RHOB, RAB22A, SPECC1L, NTRK3, ALG8, ATR, COPE, DDX1, SRP19, FAU, ZFP91, ERGIC3, UBE2I, ANKS6, RPL10A, HMG20B, DHRS4, OR52R1, S100A10, IRF2BP2, SNIP1, ICAM2, MALSU1, MVP, MRE11, NAA10, TRIM47, TRIM66, EEF2KMT, APOL4, TSEN34, CRCP, DDHD2, ATP6V1H, UCK2, LMTK3, UBR2, TMEM141, MRRF, PJA2, CEBPG, ARID1B, UBE2G1, PXDC1, SLC19A2, COL20A1, SUDS3, NDUFB2, SNX15, NDUFB11, TSEN15, MATR3, OGFR, MAPK1IP1L, ALDH5A1, CYTH2, MAFB, TMEM101, RAC1, ARID1A, ZBTB40, TMEM51, FCHO1, TBC1D2B, UBE2L3, RHBDD2, TMEM54, CAPNS1, CDK5RAP3, KLF6, CATSPER2, C2CD5, MBLAC2, NIPSNAP3B, SDHB, MRPS15, VPS26C, METTL13, BCL7C, PTK7, DPYD, ADAM15, EGLN2, TAF15, CA11, PSMA5, ANKRD13D, PLEC, TLCD3B, FAHD2A, HMGN2, ZC3H14, ATP5F1E, FAM107B, PLA2G2D, OCIAD2, KATNIP, DBP, YIF1B, SEMA6D, NDUFA3, PBDC1, C6orf163, LMAN1, PROM2, DEDD, CABLES2, MBLAC1, GNAZ, ZNF93, SAP130, CCNB2, MXRA7, EFR3A, DCTPP1, PMP22, RBM12, PFDN5, NUAK2, SLC35B4, SLC4A5, TMEM47, SMG7, ADIPOR2, NELFE, PMF1, GRIK3, PPP2R2B, PDE4DIP, URI1, CERT1, PDZRN3, NFX1, VPS28, HAUS2, GLA, CCDC50, DDX54, ATF1, MAP2K1, PWP2, RGS2, TIPRL, METRNL, PRKCI, PPIE, NR2F2, TRA2B, ZNF282, A4GALT, KPNA6, EML3, TNPO2, CCDC82, EPG5, HMG20A, UPK3BL1, PLD3, TUT1, PRTFDC1, PDGFRA, PTK2, IQCC, CRLF3, TRIP12, MAN2A2, ZNF821, UBL4A, CNPPD1, LURAP1, HSH2D, SRSF5, FOXP1, SPATS2, UBALD1, THBS3, SLC15A4, NDUFB7, C19orf73, MPRIP, ECI1, WDR73, ATP6V1D, NAA35, MDM2, WASF2, SCARA3, MCM8, COMMD4, NUDCD1, PLS3, PRSS23, EMC1, SPI1, PAIP2B, MAD2L2, ELK1, ACOT9, NVL, COLQ, CDH3, HEPHL1, SYNC, SDHAF3, NDST1, BAZ1A, SFN, UQCRC1, PEAR1, ZNF557, LPAR1, ASB1, CMKLR2, DIMT1, LIN37, NFATC2IP, SELENOS, PYCARD, LGALS8, ULBP2, SF3B2, NOP10, EAF1, COPS8, RHBDD1, CAPN2, IFI30, STK24, NOL9, BLCAP, GALNT16, PLPBP, CD200, MRPL42, CHCHD5, MSN, KCNMB4, ARF4, ELP4, DOCK7, DNM2, GGPS1, ZNHIT1, SNX17, ING3, ACSS1, HACD4, LRRFIP2, BIVM, NICOL1, PDPR, YIPF1, EVL, HPS4, PREPL, GPATCH3, PPARG, WFDC13, SMG8, ZBTB48, ARHGAP1, CISD2, VAPA, CPNE1, NUDT12, FAM156A, ACP2, NEURL1B, ANXA5, TRMT61A, BYSL, ZDHHC21, SNRPA, LMAN2L, MPP3, SRSF4, SMARCD1, EDEM3, DAZAP1, AP2S1, FBXO21, DHX30, ARPP19, SIGLEC6, MAPK1, BUD13, ARHGEF4, CLPTM1, JMJD4, SLC35D4, AGAP2, SLC12A2, LLGL1, DBN1, TTC21B, AFMID, TIMM22, SAPCD2, PTPN6, LRRC37B, SFXN4, RREB1, DHX16, FMO2, EIF4G2, TALDO1, KIAA1143, NT5C2, CD55, CAPZA2, LIG1, BMPR1A, APBB2, SERINC3, CD47, CFAP251, LILRB3, ALS2CL, TRIB1, USP14, TSSC4, POLR2G, PSMB5, FAM171B, TNFRSF1A, RPS6KA4, MAP4, GRK5, KDF1, SLC4A3, RAB33B, C11orf58, TXNDC15, PPM1A, HNRNPD, COPA, CALCA, CCDC106, MYT1L, LILRB5, CLIC1, RB1CC1, PXDN, CHAC1, MEMO1, ADCK5, SLC50A1, DMAC2, CRLS1, FBH1, MBP, NAPB, APBA3, MCFD2, DDR1, TRMO, CHPF, WDR33, AHR, MCM7, ZNF124, CKAP5, PDE4C, KLHL28, YWHAG, PDE7A, RAB11FIP3, ERI3, INTS5, ZNF207, CENPP, SLC36A4, PDCD6IP, LMO4, TMEM255A, NT5DC1, MECP2, SNRK, DOCK9, TEAD3, MACROH2A1, HSFX1, RGS1, NUPR1, NOP14, LSM11, RHEB, NEK1, POLE4, RHBDD3, PANK2, MED24, NEMP2, CD58, DNAJC28, GNA11, ABHD17B, MEIS3, MAL, PPP1R15B, RALY, PITPNM1, CERS2, C1QTNF7, PLOD3, SNAP23, TTPAL, CENPT, TFDP1, CAMTA1, GAR1, CHD1, DEF8, GEMIN6, POLR2C, CSNK1G2, SPAG7, AMPH, TAF9, IMPDH2, TEAD1, ANKRD10, PTPN21, SPTSSA, FLOT1, MFSD1, SLC45A4, ZNF674, KANSL1, RBM41, SLC30A5, TRAM1, FOXRED2, ID2, NAXD, CLPTM1L, SLC39A6, SMG1, SAT2, MCM9, NOC4L, RDH14, ATP5F1D, TM4SF18, ZC2HC1C, SACK1H, GMPPA, BRD3, NELFB, TMEM203, USP33, CIT, ATOX1, RGMB, GPAM, ADRM1, LMBRD1, ESYT1, BABAM2, CNOT8, ARL4D, TOMM6, IDH3G, FRA10AC1, MYBBP1A, TAGLN2, MMADHC, RRAGC, PRPF31, MRPL39, CDC42SE2, LRRC8A, EXT2, NFYC, ADAMTS13, ZNF830, PBLD, MRPL4, EWSR1, SLC25A16, COPS5, MTCL2, ZNF226, ARID4A, CYP7B1, CADPS, IL13RA1, NXPE3, ZHX3, ZNF286A, IRX5, CALM2, HSD17B10, MCMBP, NFATC2, INPP5F, ATP13A4, PALM2AKAP2, GPATCH11, C9orf57, DCAF10, CNEP1R1, ZNF708, SAMD4B, SIRAL2, SUPT5H, LAMP2, GUCD1, KDM7A, LTAP1, FBXO48, KRT23, NSMCE2, SLX1B, MLH1, ZNF425, ZBTB45, HMGN3, MTOR, TUBA1A, ATMIN, ASPHD2, DICER1, EPHA4, GK, SRF, KDSR, RPS26, PRDX4, ATP6V1E1, AIRE, UBE2D3, BIRC5, SMARCAL1, CALM3, UBA7, CHST3, GNL2, POLR3A, PPP1R10, GTPBP3, TMBIM6, FERMT1, GPX1, PSIP1, NBL1, NOL11, ERAP2, FBXO22, IL1R1, TEPSIN, CCNDBP1, USP7, FGFR1, SEC61G, MTHFD1L, PLA2G4A, RAVER1, CSPP1, IGSF3, B3GNT4, GOLGA7, EIF4A3, SRSF7, PPP1R12B, ISCA1, ELOVL6, ADAM22, EBAG9, PCDH9, PMM2, PAFAH1B1, HNRNPLL, FARSA, MRPL43, FASTK, TMEM44, SYNE2, FIZ1, ASAP1, TMEM179B, RTL10, BCDIN3D, CARS1, MDH1B, ERMARD, RAB11FIP1, BMP2, KLF13, TNS2, SS18, ATP6V0D1, ZBTB9, SRSF8, TFIP11, PIGT, TLK1, WRNIP1, SSR4, PLOD1, ENOPH1, OSBPL5, FARP1, DNAH9, HAPSTR1, TMEM250, RBX1, ZNF273, METTL26, ATE1, DNTTIP1, NR3C2, F8A1, FASTKD5, PLPP5, ANXA1, ZNF473, DDB1, UROD, CFAP36, EAPP, SND1, ARAP3, RAMAC, PRF1, PTS, ANTKMT, DUSP7, SFT2D1, SRP68, PGLS, OTOF, CAAP1, ECE1, PWP1, CIAO2A, EEF1AKMT2, ZNF561, RNF7, COX7B, LRP3, ASIC4, N4BP2, YIPF6, SEC14L1, CDK6, EPB41L2, CXorf38, C1D, SELENOT, USP4, SV2A, EZR, DRC3, PTRH2, GBA1, DPF2, ABHD17A, SELENON, GPR68, C1GALT1C1, HPS1, TXLNG, APRT, NXT1, SLC3A2, GRK3, GSTK1, ZNF3, TUBG1, CAT, COG4, TFEC, NAA30, DNAJA2, WDR13, PACC1, CISD3, RNF8, N4BP2L2, SLC44A1, PUM1, ATP6V0A1, COLGALT1, AP1M1, NOTCH2, THAP1, CACNA1C, CD8A, ARK2N, RGPD5, IP6K1, GRB14, PTGFRN, NUDT18, C1RL, PDE6D, PPP1R13B, EIF6, SNRNP70, SRD5A2, ASH1L, UBALD2, TRAP1, CREB3L2, TMUB1, FBXO11, NAP1L4, PRPF3, TBX3, GID8, EDEM2, BCAS3, MAFF, DCPH1, TMEM134, DPAGT1, SNRNP48, MPHOSPH10, SKAP2, P3H4, ARRDC4, COMMD5, SEC24B, PRR5, JMJD8, LRRC42, THAP2, GCNT1, GOT2, AKIRIN1, TMEM176A, SRBD1, NIF3L1, MOB3C, ZNF324, RBFOX2, ZNF444, RTL8A, ENTPD5, ZNF2, PUS3, PARP12, SPINT2, ASB8, ADCY6, ALCAM, POLE3, KAT5, GNG5, TONSL, PAK1IP1, GNAQ, CHTOP, CIAPIN1, SKP1, ATG4B, TRAPPC4, CLSTN1, DCAF5, USP5, RHCE, UBXN1, UBE2E3, CDK12, LRPPRC, P2RY13, SDHAF1, DMAC2L, SRPRA, PUF60, BUD31, PHF3, GLYR1, SYNRG, C2CD2, CMTM4, AURKB, FBXO9, C1orf122, PRCC, PHF12, PMFBP1, CLEC3B, TIGD5, COPB1, ATP6V1B2, ENTPD1, NRIP1, SET, LAMA1, EHBP1L1, CEP63, BRD9, PPP6R1, CAPS, CCDC186, RXRB, ARPC2, SACK1D, RPL36, RPA1, ALKBH5, COPS2, CRIM1, PPM1B, LGALS3, SIRT2, ENTR1, CAMSAP2, TMEM259, ZNF358, SLC67A1, IGSF5, MYO18A, SGTA, NSD1, ZNF787, MIS18BP1, NAP1L3, MMP23B, GIT1, COASY, LRP5, TMBIM4, PPP1R11, PTOV1, ZNF786, ACBD7, DNAJC25-GNG10, RAB31, PRKX, MFSD12, WSB1, AP2B1, TFF3, RARRES2, HECTD2, PTPN12, ELP1, WDR97, KHDC1L, BIRC6, TTLL4, ZNF845, VDR, CLPP, RCE1, NUP62, SH3TC1, CDC25C, ARTN, FST, CRBN, MAP2K3, PROM1, PUDP, DYNLRB1, SLC35F5, FAM13B, ZNF407, ANXA11, AUH, TMEM208, CHMP4A, CTDSP2, PDS5A, RHPN2, DHX33, NF2, ARF1, TNRC18, ALG13, ISY1, TRAPPC12, LDAF1, HAPLN3, ARHGAP21, PKM, RPS6KA2, ESRP2, ACTR2, MTFMT, ALKBH8, SCAF1, PDP1, RERE, CDC25B, NOP16, MICAL1, SPECC1, ZNF529, PCBP1, SLC25A25, FBLN1, PAK1, VPS4A, PLA2G15, RPS9, TMEM120A, RSPRY1, ULK2, PLRG1, PTPA, CBFA2T3, ZNF397, NTPCR, NIBAN2, NOL6, RORA, NPNT, CILK1, DUSP11, GZMM, METTL25B, BASP1, ZDHHC12, FAABTP, FBXW5, SLC52A2, PSMC2, CNTRL, GADD45A, LMNA, ZNF197, PEF1, PCDHB5, AGAP1, DSTN, SAP30, EXOC3, MAGOH, EIF3G, ENSA, JADE1, DDX5, TRIM34, INAVA, HSPA1A, SVBP, AZI2, DCUN1D5, SLIRP, AQP1, DNAL1, ASF1B, PCSK1, KGD4, MCRIP1, TRMT44, PEX1, RPS14, TARS1, ELK4, FZD9, EPS8L2, PRDX6, MRPL13, TMCO1, KDM2B, ZNHIT2, SLC35B2, ZNF432, PIGQ, ZSWIM7, ATP6V1F, RABAC1, ZNF512, UNC45A, SBK1, MRPL21, NUCKS1, ADD1, DCTD, YWHAE, XPOT, RNF112, SYNE1, ZNF106, INF2, TRIM3, PRC1, NUP133, KSR1, FKBP2, XPNPEP3, ZNF222, PNPLA7, RUNX2, SNRNP200, TERF2IP, FKTN, COX18, SREK1, COMTD1, ADD3, SEC23B, KCNMA1, TRIP6, GUK1, PRKAB2, HMCES, VCL, SOCS5, RPP38, ICA1L, GNAS, LARGE1, MRPL50, SEC16A, BNC2, DNAJB1, DUSP3, MRPL48, ZNF266, IQGAP1, P2RY14, PDF, AKAP9, FBXO38, SYNGR1, SENP6
